Paper: PMC12403584 (part 7 of 9)
Gene lists read by software from the paper's tables and supplementary files (Rummagene). Names were converted to human gene symbols, whatever the organism studied; row order is not kept.

Column: 12915_2025_2390_MOESM24_ESM.xlsx-Sheet4-Unnamed_8
Genes (29): THY1, CALCR, PECAM1, PROS1, SPP1, F11R, ITGB2, KIT, CRYGC, VEGFA, MPZ, THBS1, ESAM, RNASE2, CHDH, PTPRC, PTN, L1CAM, CDH5, MIF, PTPRM, CD46, FN1, SELE, IGF1, NCAM1, AGRN, VWF, APP

Column: 12915_2025_2390_MOESM24_ESM.xlsx-Sheet5-Unnamed_3
Genes (72): CADM3, CCL2, MDK, JAG1, ADM, CDH1, PDGFA, ANGPTL1, TGFB2, CDH5, THY1, HSPG2, CD46, EDN1, COL6A3, CCL14, VEGFB, NCAM1, LAMB2, ANGPTL4, COL1A1, IGF2, COL6A6, ESAM, TGFB1, DLL4, PECAM1, THBS4, LAMA3, PTPRC, L1CAM, MPZL1, THBS2, POSTN, IL1B, COL1A2, PROS1, MPZ, IL1A, CXCL8, AGRN, CADM1, PTN, JAM3, CXCL12, LAMA4, CCL8, LAMC1, VEGFA, NAMPT, CCL5, APP, COL6A2, COL4A1, GRN, PTPRM, MIF, LAMB1, FN1, SPP1, LAMC3, THBS1, ANGPTL2, ITGB2, SELE, CXCL2, COL4A2, LAMA2, VWF, GAS6, JAM2, FGF7

Column: 12915_2025_2390_MOESM24_ESM.xlsx-Sheet5-Unnamed_4
Genes (43): PDGFRB, ESAM, DAG1, AXL, CDH11, CDH5, CXCR4, ICAM1, PDGFRA, CD47, NOTCH1, LRP1, JAM2, CADM1, NCAM1, PTPRM, CD74, KDR, L1CAM, IL1R2, MPZL1, CALCRL, FGFR1, SORT1, FLT1, SDC2, IGF1R, SDC1, NOTCH2, ACKR1, EDNRB, CD44, JAM3, NOTCH3, CDH1, MPZ, CD36, CADM3, NUCLEOLIN, GLG1, PECAM1, JAG1, MRC1

Column: 12915_2025_2390_MOESM24_ESM.xlsx-Sheet5-Unnamed_8
Genes (31): ITGB2, CALCR, CRYGC, APP, THY1, CDH5, RNASE2, PTPRM, PROS1, GRN, MPZ, IL1A, THBS1, AGRN, FN1, L1CAM, PTPRC, NAMPT, VEGFA, F11R, MIF, IGF1, PECAM1, PTN, VWF, SELE, CD46, SPP1, CHDH, ESAM, NCAM1

Column: 12915_2025_2390_MOESM26_ESM.xlsx-Sheet1-Supplementary_Table_S15_Source_data_of_the_TF-gene_pairs_of_each_cell_type_in_Supplementary_Fig_S11b
Genes (82): NR3C1, NFIL3, MYC, TFEC, ZEB1, BCLAF1, IRF6, GATA3, EHF, IRF8, NR2F2, STAT1, FOXO3, CREM, CEBPA, KLF2, TF, TFAP2A, GATA2, SMAD1, OSR2, SP3, BARX2, CTCF, FOXD3, TP63, NFE2L2, ELF2, HIVEP2, RUNX1, CREB1, NFAT5, FOSL2, NFKB1, MAZ, TCF7L2, YY1, ATF3, MAF, TCF3, REL, FOSB, ETS1, ERG, ATF4, HES1, MAFG, ETS2, PPARG, SOX10, KLF7, DDIT3, EGR1, ETV3, VEZF1, MYBL2, ZMIZ1, KLF4, KLF3, ELK3, FLI1, FOS, ELF1, XBP1, TCF4, RUNX3, IRX2, CREB3, IRF1, RCOR1, SOX11, CEBPD, RXRA, TEAD1, NFE2L1, MEF2C, JUNB, MAFF, BACH1, SOX17, IRF5, CUX1

Column: 12915_2025_2390_MOESM26_ESM.xlsx-Sheet1-Unnamed_1
Genes (2446): SH3D19, BRMS1L, OTULINL, STAT5B, KNTC1, ATP6AP2, TUBA1B, FNDC3A, MRAS, DSN1, ALG10, NFIB, PCBP2, GALNT2, IGSF6, FZD1, GLS, RPL35, CALM1, MYH11, ITGA7, SEC61A1, DDR2, ARHGDIB, RBBP7, TOX4, TOPBP1, SNRPG, EP300, BAG3, PALMD, OGT, IQGAP2, SH3GLB1, RCAN2, PHYH, F3, MAPKAPK2, CLINT1, FCER1G, CTSB, S100A10, SPCS2, DOCK4, CACYBP, ELAVL1, AKR1A1, NNT, RASSF4, PLEC, YWHAE, PDIA4, IRF5, RERGL, IPO9, CNOT1, GOLGA2, FKBP3, ITGB2, DDX50, SMARCA4, MPZL1, TMED10, HSPG2, HAUS8, LMNB2, APOA1, NCF2, TMEM167A, PSMD14, CALU, MYLIP, EIF4EBP2, COMMD1, LAMP2, CTR9, CHD4, FNDC1, LSM4, CDC20, RAD51, CD63, PTN, DSTN, TSC22D3, SKP1, SLAIN2, RPL30, NR4A3, NAA20, FCHO2, SMC6, NPDC1, PLXDC2, GPC3, DSP, IFI6, ARCN1, ITM2A, NEO1, SSRP1, TSPO, NUB1, SYNPO2, CSF2RB, SMARCA2, FYB1, ZFP36, CKAP5, DEK, TTC3, CRTC3, DYNLL1, SOX17, USP47, OSBPL8, CNPY2, PSMB2, YWHAG, RBBP8, CYYR1, INTS6, CD68, DIAPH2, CTSC, CORO1A, GPM6B, DHX9, MAP3K2, GM2A, SRRM1, PLAT, PCDH9, SPP1, LIPA, SERPINB1, TMEM123, MGAT5, PRC1, PSME1, RPS8, COL18A1, TMEM106B, ITGB1, CCDC18, BIN2, PKN2, CDK14, POLR2K, LIMCH1, HSPA13, TMOD3, SSR4, ATIC, MAPK14, SERPINH1, TYROBP, CD74, SRPX, PTPN18, FOS, NR4A2, EHF, TUT7, RPL7, PNRC2, GNL2, ATP1B1, STAG2, LYN, EMCN, DBF4, MPP1, HSPB1, PAK2, SFT2D1, IRX3, ARID4A, TIMP3, MS4A7, ID4, ZW10, UBE2S, BNIP2, CXXC1, RPL27A, BIRC5, HEXIM1, CDK5RAP2, CASK, ACBD3, LSM3, PLK4, THBS2, ARHGAP1, UBC, FOSL2, GIMAP1, POFUT2, CKAP2, NR2F2, PPP2R2A, MBNL1, CTNNBL1, EPS15, CENPK, SPCS3, CEP290, SAMSN1, CD248, SCRG1, CCL2, PHF5A, SF3B2, RECQL, LMTK1, ATP5MF, STT3A, PLXNC1, GNG2, SORBS1, ITIH5, AHI1, KLF6, SOCS3, PLAC9, LGALS1, RPL12, RBPMS, ARHGAP18, SPATS2L, RDX, ARHGAP21, LRATD1, CDC42EP3, GTF3C6, ZEB1, AK2, CYFIP1, HEXB, TP63, BTG3, GABARAPL1, ZFP91, NFIX, KIF15, MYL6, CENPP, SNX5, NDUFAB1, COL1A1, HDLBP, CLU, FRYL, PBK, GPRASP3, PDS5B, CS, RORA, ATF3, GPSM2, PXDN, RCC2, SEMA3G, NOTCH2, RRM1, MCM5, TMSB4X, NXF1, SORT1, ID3, CCNYL1, TUBB, PNRC1, CSNK1A1, SMC1A, TCEA1, SUPT16H, PREX1, CDK2AP2, NAP1L1, ERLEC1, IER5L, MRPL13, RECK, KIF20B, PODXL, GPX7, PTP4A2, VAT1, TMX1, ARHGAP11A, ATP1A1, MACROH2A1, MTCH1, NFE2L2, NCOA4, FERMT3, ETFDH, ENPP2, GBP1, UBN1, DAB1, FAM167B, KRTCAP2, RPS20, NEK2, ITGA5, KLF3, USO1, MAST2, SRGAP2, SEC11C, TCF4, PDGFRB, SPAG5, DSEL, SCN7A, PPP1R10, EHD2, RAB13, MEGF9, PAICS, ADAM9, ZC3H7A, BMPR1A, SMARCB1, NDFIP2, MDFIC, RPS29, RGS10, KLHDC3, SOD1, VPS35, TJP1, RNF19B, CCN1, SERPINB5, PDYN, TLR2, ANXA1, CXCL2, ASAP1, TOB2, SPC25, LUM, INPP4B, TSC22D1, ARL5B, SNRNP40, SNRPD2, CARD9, SAFB, EPHB6, PRKAR1A, ABHD14A, NXT2, KLF2, PCNT, DUSP2, PTPRF, NME1, MMP14, C1QC, SYNE2, THBD, RPL37, TINAGL1, ZCCHC24, LXN, NPR1, UBXN4, SPEN, HSDL2, CYGB, SSX2IP, ETS2, AKAP12, CDK2AP1, PHLDB2, TCF7L2, IL4I1, PDLIM1, TIPARP, NOTCH3, S1PR1, GOLGB1, ZMAT2, DOCK2, TMEM43, YME1L1, PDK4, PERP, LAPTM4B, SNRPA1, USP48, BCL2A1, ENG, LTBP4, PLBD1, APBB2, VDAC3, APEX1, SEMA6A, NUP155, SIK1, NR3C1, RNF122, SHC1, KHDRBS1, CACNA2D1, DNAJB1, FGL2, GIMAP4, RAC2, PPIC, LRP1, UGDH, TSPAN6, ERP29, PLIN2, GARRE1, BCCIP, CCND3, EXT1, RPL9, YTHDC1, GNAS, TENT4B, OGDH, STX11, RASA3, ARID4B, RPL22, TMED3, ASPH, FAM114A1, SSPN, DYNLL2, RNF125, IGF2, CKAP4, ECHS1, RAC1, LHFPL6, ACTG1, TAOK3, BNIP3, TGFB1, NES, GAS2L3, PALM2AKAP2, RBM3, ZNF638, AP1S2, MTA2, RPN1, MAP4, TUBA1A, TNRC6A, KLF10, XPO1, TCF3, RAB11FIP2, ATP6V0E1, CHMP2A, STK17B, HNRNPH1, IFIH1, EIF3J, RIOK3, IRS2, SPOCK2, RGS16, TCP1, SH3PXD2A, EIF4A2, APBB1IP, CLEC14A, PLS3, ATP5F1E, CALD1, UBE2D2, NAA50, ATOX1, IRF8, IFT122, AGRN, HERC6, LPAR6, NUCB2, GOT2, C3AR1, ATP6V1G1, SRSF10, ITGA1, ARL15, AFF4, PLK2, NRP2, MRC2, ACTR2, FNDC3B, IER2, UBE2T, ZFAND5, CPSF2, GALNT1, ENAH, ATG3, CXADR, USP9X, ANKRD12, RFC4, ACTR3, IPO7, RGS19, PPIP5K2, MAP1LC3A, RPS15A, ADAMTS1, CDH19, UBA2, TARDBP, ARF4, DNMT1, TIE1, ADAM23, NCOA7, ATP5F1D, PKP4, RAB10, FGFR1, CLEC1A, ARAP3, ISG15, PIK3R1, ZNF367, SRSF3, LMCD1, CCN2, AKT3, AP3S1, GNG5, ANXA11, EMILIN2, ABCC5, VCP, MAP4K4, YLPM1, GTSE1, MYO1E, CMTM6, ERF, EPRS1, TOB1, SYNCRIP, BASP1, HOMER3, SLC40A1, TOP2A, CAP1, NCAPH, TRA2B, SASH1, SLC2A3, ZBTB10, COQ10B, EFHD2, SLC15A3, EIF3K, NUP107, MAN2B1, SMC3, CCPG1, ANGPTL1, MTSS1, COX6C, CUEDC2, SPOP, JUND, MAPRE2, FSCN1, MYL9, MYADM, ARPC1A, POLR2A, ANXA2, ANLN, GPI, RPS19, DDX3X, GLUL, SDCBP, PRCP, DAB2, CCNI, ATP1A2, CEP57, RBPJ, GEM, RALB, ACOX1, WAC, DBN1, VPS4B, WSB1, TACSTD2, BIRC6, QKI, AP1B1, PDZRN3, EIF1, ODF2, CAT, ATP6V0B, VAV3, RPS7, HSP90B1, LSM5, ATP6V1B2, TENT4A, PIK3AP1, GAPVD1, CX3CR1, FLRT3, UBL3, OAT, CD86, SLIT3, RUNX1T1, LAMC1, HMCN1, ANGPTL2, ATP2B4, GBA1, ETF1, ADAMTS2, IKBIP, TOPORS, NPM1, CAPN2, PIP4K2A, NDFIP1, ANP32E, SERTAD1, UQCRB, NDUFS4, DIP2B, EFR3A, CEP135, RACGAP1, IMPACT, TRIB1, NEDD9, NAV1, HMGXB4, B4GALT5, LTBP3, ATXN1, MYH10, EXOC1, C2CD4B, DDIT4, GLT8D1, NTAN1, FGD2, FCGRT, SLC25A5, ADAMTS4, KDELR3, IL6R, MED1, NUDT21, COL12A1, RPL29, VPS26A, SLC44A1, IVNS1ABP, OSBPL11, MRTFB, EMP2, FIP1L1, NCKAP1, HSBP1, APOLD1, PCM1, JAK1, EPB41L2, PFDN2, C1QTNF1, ARL4A, MYEF2, THBS4, ARHGEF12, MAFF, MLEC, ENO1, RELL1, SFRP1, FGF2, BCAM, SNRPD3, RSF1, WIPF1, PRICKLE2, ACTN4, PTPN6, ATP6V0C, ANGPT2, TPT1, CDKN1A, DHFR, TPP1, S1PR2, MXRA8, POLE3, BHLHE40, RGS2, MYO9A, ADAMTS20, PGM5, UBE2H, SUB1, AEBP1, GREM1, TMED4, HIP1, TXNRD1, GNPDA1, ARPC1B, DDX42, REEP5, PLXND1, WWTR1, PLP1, DSC3, TXNL1, RBFOX2, MIA3, EPB41L3, EIF4A1, CYBA, RHOC, MRPL23, DPYD, CPSF6, ELL2, SNRPD1, POLH, TXN, ATP2B1, MAP1LC3B, THBS1, FAM111A, PAK1, SEC24D, FAM3C, SRSF2, PYCR1, TXNDC17, COX5B, GDF10, TCERG1, ORC4, PACSIN2, ATP1B3, IL6, CCL8, HAUS6, RAD51AP1, UBR5, CSRP1, PRDX5, THY1, IL10RA, NEDD1, UBE2L3, AKIRIN2, HMGA1, KRT10, CBL, HIPK3, CFLAR, IL4R, UBAC2, ANPEP, SERINC3, RPL26, NSMCE4A, ANKRD50, YY1, MND1, TPM1, GUSB, GUCY1B1, CACHD1, EIF3G, PEPD, NUP50, PPP1R2, TNFRSF1B, CRTAP, RAD50, MOXD1, KIF5B, ARPC4, SHROOM4, CBX5, CUX1, TRIP13, COL27A1, HNRNPUL2, RNF144A, RPL24, MANF, NCOA1, CSE1L, MYCT1, HBP1, SRSF6, FBN1, RPL35A, CLTA, ZNF277, FILIP1L, LAPTM5, FRMD6, PRKG1, HNRNPA2B1, P4HA1, DUSP1, COL4A1, IFT74, TNFSF10, VDAC1, ZEB2, TENT5C, FAM91A1, PPIH, TKT, DNAJB4, ATP5MG, PSEN1, CHD2, MAGED1, PPP2R5A, COL6A3, SPON2, TANC1, STOM, GNB2, BRCA1, SEC62, SGK1, GPX4, PARD3, GLO1, LMNA, HYAL2, SPARCL1, ROBO1, RASSF8, KIF1A, PTPRB, EIF2AK2, SKA2, CELF2, ANAPC11, EZR, TFAP2A, NGFR, DDOST, SNAPC1, TP53I11, CPXM1, NCF4, SEC14L1, OGA, PRKAR2B, NACA, RTN3, CANX, RNASEH2B, CLTC, MYBL2, SNAP23, CDCA8, SEC13, SET, YES1, ARRB1, SMTN, ROBO4, GPR137B, RPS26, NOP58, SND1, AP2A2, TGFBR3, TMEM47, PALLD, PLEKHA1, ING2, PKP1, HSPA8, KPNB1, FBLN1, LMNB1, RIMKLB, IFNGR1, IER5, ATF7IP, SECISBP2L, COL5A2, LMOD1, MCL1, RYK, GIT2, RAPGEF2, MAPRE1, HNRNPA0, CD3E, FTH1, TGFBR1, SNX2, MCC, RPS16, FOSB, GADD45G, SLIT2, ECHDC1, MYC, TRA2A, PDE4D, BANK1, GPBP1, POSTN, TGFBR2, SPRED1, FAP, ARHGAP31, DZIP1, BRD10, ARID5B, CLEC3B, HK1, MAFG, N4BP1, SRSF5, PABPC1, IPO11, PCOLCE, FNBP4, UBE2I, IL33, CREB3, ITK, FCGR3A, ILF2, KPNA4, CFL1, PIM1, EIF3E, BNIP3L, CREG1, ATXN7L3B, EGFL8, LPGAT1, GMPS, YBX1, CLDN1, FSTL1, METRNL, TRIO, VWF, PPA1, KDELR1, OXSR1, SLA, SLC1A5, PPIA, ADAMTS12, GNAI2, TAMALIN, IL2RB, PIK3C2A, HNRNPC, GMFG, STT3B, SOX10, FCHSD2, MLLT10, SIPA1L2, GFRA1, CAV2, IRX1, PTTG1, CCL24, PPP2CA, GPX8, CMTM7, RAN, GLIPR2, UPF2, CNDP2, SAT1, ARF6, GLA, NISCH, TM2D2, TMEM129, HMGB2, NPC2, CTNNAL1, PTPRC, COMT, TCF7L1, DAP, DDB1, CRABP1, LPP, RBMX, FABP5, NID2, SLTM, PLEKHA4, FLT1, MSR1, SNX9, TPM3, VCL, GRIK2, EPCAM, DNASE2, A4GALT, ARHGAP24, PLEK, ORMDL1, EID1, LDB2, RPLP2, PRRG4, TACC3, HMMR, COL1A2, HSPA1L, CHRDL1, ACTB, PSMB7, ZNF146, RALGAPA1, CAPZA2, TMEM165, NUF2, CD247, ST13, TAGLN2, ACTN1, CALM2, CD9, RHOQ, SWAP70, DDX17, RPS25, EIF5A, XRN2, IL11RA, KIF2A, VIM, TM4SF1, CDCA7L, COPZ2, HNRNPM, BEND5, ANGPTL4, NCOR1, GIGYF2, MFAP5, C1S, KRT5, VWA1, ANTXR2, GAS1, ATP6AP1, FKBP7, WDFY3, ATF4, RASL11A, SMARCE1, FYN, HINT1, GJC1, COL14A1, LPL, NAV3, FERMT2, NHERF2, PFKFB3, KDELR2, PIAS1, CAND1, MAT2B, LAMA3, OSBPL9, WASF2, PTPN11, RPL36A, TLN1, RPL32, TMBIM6, EEF1G, GAA, SUN2, PHLDA1, S100A14, RASA1, SLC43A2, MELK, GALNT7, GPN3, ARHGAP25, PRICKLE1, RPS27A, EGFLAM, VGLL3, PPP1R15A, HECA, S100A16, USP1, MESD, BLTP1, HERPUD1, TNPO2, PHLDA2, JUNB, CYBRD1, HNRNPF, ERGIC2, BCLAF1, LRRK2, PPP1R12A, IFNGR2, RPN2, ALDH7A1, AHNAK, RALA, CCNG1, TEX14, FXYD6, APPL1, HSD17B4, JAM2, PEAK1, NUDT3, RPS11, MAGI1, PTPN12, SCAMP2, RUNX1, IL6ST, FUS, SLCO2B1, KIF11, CDO1, CAPNS1, LLPH, DTL, ZFAND6, TPM4, LRRFIP1, TOP2B, C5AR1, DCN, ARPC2, EPS8, IFITM1, SOD2, EIF5, CHD9, RNF149, TXNIP, RPL21, ALCAM, JUP, RAB7A, MEF2C, CADM1, HIRIP3, RASD1, EHBP1, AMFR, RASAL2, CDH1, CPAP, EDNRB, DDIT3, RPL14, PTMS, PTPRJ, AQP1, ITM2B, ARHGAP10, ACER3, SEMA3B, IARS1, EML4, CCND1, LUZP1, MCAM, VEZF1, MRPL51, AASDHPPT, SEC61G, RAB8B, C1R, TWIST1, CTNNA1, BMP1, NAP1L4, CNN3, NCAPD3, SLC35F4, GPX1, CDK2, CLK1, PTGER4, SOX9, MAP1B, QDPR, PTH1R, EMP3, TWIST2, SLC9A9, ARMCX3, MFAP4, EMD, DUSP6, PBRM1, TLE4, OAF, CAMK2D, MACF1, SBDS, PSIP1, BOD1, SAR1A, ERBB3, DLL4, TNFRSF1A, CTSF, UBXN1, MFAP1, MXD3, RCN1, SRPK1, EMILIN1, EBF1, TNFAIP8, COL16A1, PARD3B, CHL1, SYF2, NUP85, COL19A1, FKBP1A, CDCA2, SFPQ, THSD4, SMAP2, BCL2, CRISPLD1, PIK3CG, AP2S1, SETD5, HSPA4, CDK1, CLIC5, HMOX1, TRPM7, ELF2, EEF1D, FRMD4B, SFRP2, NUTF2, SAFB2, COPA, EHBP1L1, JMJD1C, SOX4, IQGAP1, FKBP4, COPZ1, EIF2S2, RAB1A, OLFML2A, FKBP11, TMEM109, CSPP1, CLNS1A, LY6E, TNFRSF12A, PBXIP1, TIA1, POM121C, ARF3, G2E3, SNRK, MGP, CRIP2, SDF4, HBEGF, PKN1, HNRNPH3, MRPL22, TBC1D1, PECAM1, ATP5IF1, IFNAR2, RPL6, TFEC, SNRPC, FZD4, CLEC2B, NFIA, TLN2, WDR1, PAWR, KITLG, MFGE8, PHIP, IL2RG, PTPRK, EIF3I, CCL14, B3GNT9, BUB3, MYH9, AXL, DAD1, CD164, ESAM, TES, ERGIC3, YWHAZ, CREB1, TSLIG3B, MGST3, QSER1, TACC1, GOLGA4, EEF1B2, EHD4, GULP1, ADAMTS9, IRF6, PREX2, OSTF1, MDFI, OS9, SHCBP1, SLC2A1, MTHFD1, DUSP5, LITAF, LPAR1, EWSR1, ZC3H10, MEST, XTBD1, ATP5MC3, IL1A, S100A11, CREM, VCAM1, ZMIZ1, LAMP1, ICAM1, POFUT1, SPTY2D1, CHD7, SNAI1, COPB1, CASP7, HPGD, IBTK, EEIG2, SPAG16, UVRAG, TIMP1, LDHA, NASP, STK4, H3-3A, LYL1, MMP16, COL11A1, RPS18, ITGA6, PLN, HMGN2, PLEKHO1, G3BP1, RNASET2, NDC80, EIF6, AHR, LGMN, RCSD1, LAGE3, BCR, HSPA12A, NOSTRIN, AVPR1A, SRGN, CCNB2, TRPV2, SKIC8, KDM5B, RPL38, TAGAP, IRX2, RAB35, GASK1B, CREB5, SLC44A2, COL3A1, RPL23, GORASP2, CTSK, GMNN, MXRA7, CLSTN1, PFN1, TAX1BP1, RXRG, ARMC1, ITSN2, GAS7, CHD1, PCBP4, BMP2K, MAD2L2, MYCBP2, KLF7, UBFD1, C1QA, CDON, SQSTM1, DUT, ID2, TRIM37, SAP18, VPS13C, ZFHX4, ODC1, LY96, FAM20A, DCLK1, DISP1, ATP5PD, RHOB, SYN3, ARHGAP17, BANF1, PELO, HSPA5, RAD21, FLNB, EIF3D, GXYLT2, NECAP2, TMSB10, SEMA3D, NUAK1, RRBP1, RERE, RBM5, NCK2, TPST1, EMP1, XPO5, TXNDC5, FHIP2A, TIMP2, ELN, KIF23, BTG1, RNF19A, GUCY1A1, DNAJB6, HNRNPAB, CD44, ISLR, RPL36AL, ICMT, FST, GNA13, FAU, LSG1, FRMD4A, SRP19, USP24, CTSH, SGCD, CCDC152, GLRX3, HP1BP3, SMCHD1, EIF3H, ARF1, SNCA, PRRX1, PRPF38B, PTPRD, CSRP2, CCDC66, GLRX, GFRA3, CEBPA, SLBP, ARHGEF10, RPS10, NEK6, MID1, MAF, SSR1, MCM10, CAST, PEA15, DOCK10, TTK, ARHGEF3, CST3, FKBP5, ERG, TUBA4A, SRSF4, SRRM2, HDAC7, FEN1, PSAP, HDAC2, EBF2, ENSA, GNPTAB, LRIG1, ZRANB2, RPS12, FHL5, PDE4B, DPT, DENND5A, ATP6V1E1, CHD3, NFKB1, RPA1, RALGDS, GABARAP, LAMB2, DLG1, CALCRL, TOP1, MGLL, GTF2E2, LAT2, CALM3, HTATSF1, SGMS1, CDH13, GTF2F2, SPTBN1, HIPK1, RUNX3, ATP6V1F, PKIG, IRF1, TRPC6, SLC20A1, RGL1, TCN2, LIMK2, RELN, PHF11, SERPING1, NRP1, NAMPT, KIAA1191, PPARG, STAB1, JUN, GADD45A, CD83, RNASEH2C, TERF2IP, RPLP1, HTRA1, FMNL2, ARHGEF7, AKAP9, ARL6IP5, GABARAPL2, LGR4, PDGFA, S1PR3, VSIG4, TRIM29, NFAT5, IFITM3, ALDH1L2, MMRN2, AIF1, SPNS2, RBM38, RBM17, SHMT1, ELK3, OLFML2B, PMP22, PIM3, AIDA, PCNA, KTN1, RAP1A, ARHGAP5, B3GNT2, SLC7A2, NDRG1, PAM, HSPH1, GPR153, PCF11, TEAD1, ABI1, HNRNPR, SSR2, RYBP, MMP23B, IGDCC4, SORBS2, FBXW11, CD34, DNAJA1, SYTL2, ZCCHC3, SUMO2, ACAP2, L1CAM, PRKCB, RASIP1, CNKSR3, RCOR1, RAB21, SMARCA1, LTBP1, DMD, MYLK, TET2, FTL, SPART, BRWD1, LYVE1, CTTNBP2NL, GRN, CDKN2C, RPL27, GCH1, EGFL7, PLAUR, PSAT1, LGI4, CHST14, CTSS, FAT4, TNRC6B, SF3A3, THOC2, HES1, ESD, RND1, LRP1B, NCAPG2, RSRC2, INCENP, CYRIB, ANAPC4, STX12, SH3BP5, LANCL1, DPYSL3, RND3, PLCB1, PRIM1, LGALS8, RCAN1, RRM2, HMGB1, POLR2F, SSR3, PTGES3, DERL1, SEPHS1, SUPT4H1, RGS3, BLNK, LBR, AP2M1, MBP, XBP1, RBM26, C1QB, OSR2, SMARCC1, PLD3, CD40, IFRD1, RPS4X, CD200R1, KCTD9, RFC2, CNBP, TBX15, SMAD1, IPO5, CIP2A, NCAPG, KIF2C, UBR2, SARNP, LRIG3, NDUFC1, RIPK1, CEP350, MPHOSPH9, BCAP31, INSIG1, AFF1, DNAJC13, P4HB, LIMA1, HSP90AB1, EVL, SPINT2, AAK1, UBE2E3, ERRFI1, EIF4G3, CTCF, SRSF7, UBA5, RAP1B, OLA1, MED13L, COX17, RAB31, KDM6B, MRPS6, IDH2, PDIA3, RBM24, IGF1R, FBL, SPTAN1, RPL7A, YWHAH, HAUS3, CTSA, BZW2, CENPF, ISCU, DIAPH1, EIF2S1, DYNC1I2, APC, PITPNA, GALNT5, ATXN10, RTKN, LOX, ZBTB16, CLIC4, CD93, PPFIBP1, KCNE4, ZMYND8, TUBB2B, PPP1CB, SEMA5A, TRMT112, SLITRK6, HNRNPUL1, LARS1, PMEPA1, RPL10, CHCHD2, CXCL14, FGF7, CDH11, CNRIP1, NTRK2, SGCE, BTNL9, IGF1, TM9SF3, MSN, EDEM1, EFEMP2, PLAU, NCOR2, QSOX1, H2AZ1, SNTB2, HNRNPA1, ROCK2, SEC23A, HADH, ITIH4, TBCB, RANBP1, BOC, TSPAN13, PPP3CA, PPIB, FANCD2, GNG11, WNK1, MGAT4A, FMOD, NAALADL2, SMNDC1, PNP, PDIA6, KRT15, CD81, PLXDC1, ELF1, NUCB1, PDGFRA, EZH2, UBAP2L, ZWILCH, PHACTR1, TENT5A, SEMA3C, CTSZ, SAMD4A, ABCA1, LGALS3, YWHAB, WLS, CBX6, SF3B3, POLE4, HDAC9, PDIA5, EPAS1, HMGB3, CLIC1, ADH5, APOD, PER1, MMP2, NUFIP2, BICC1, CD163, UBASH3B, YEATS4, PJA1, U2AF1, RPL13, CLIC2, TPX2, HNRNPA3, AKAP13, PLAGL1, HIVEP2, HNRNPD, NPEPPS, PITPNC1, SNN, ITGA4, RPL19, SURF4, NUDC, CSF1R, DDX21, PSMD2, B2M, SEC31A, NDEL1, RPS14, RPS13, RPL34, CD36, MYO9B, FOXD3, TCF12, ZYX, RPL18A, CLEC2D, DCP2, AIMP1, TNFAIP3, PEG3, DDX6, CSTB, BCL2L11, COPS3, GNG10, TBC1D9, DOCK8, CPNE3, FXYD3, EFNA1, RBBP4, PPT1, CDC42SE1, EPB41, WDR82, PGAM1, KLF5, ATP5F1A, PRTFDC1, GNB4, DOCK9, CNOT6L, COTL1, CEBPD, ZNF292, ECM2, FILIP1, RNPS1, HMGN3, NOTCH1, GXYLT1, REEP3, ARHGAP30, CD59, CSRNP1, PDGFRL, SFN, RCN2, PHF14, MED4, DOCK1, ARL4C, PTPN1, TGFBI, ALOX5AP, PRKD3, MFSD1, ECE1, ARPP19, GUCY1A2, SYNJ1, ITPR2, DNAJC3, BAZ1B, PSMA6, CDAN1, MCM7, GATA2, COL5A3, ASPN, DENND2A, DDAH2, MRPS21, SERF2, PPIG, ADD3, TMX4, CRIM1, CCDC80, DEGS1, RXRA, EXOC2, RRAD, STMN1, ZBTB20, TRIM28, RPS6KA3, KDM1A, LIMD2, PSD3, TPD52, GHR, LARP7, XRCC6, ZFP36L1, CXCR4, REL, SNX3, CD14, LAPTM4A, RNASEK, TMEM59, RHOH, HERC4, CHP2, LUC7L, FOXP1, SRSF1, NF1, PA2G4, MFAP2, CRK, CAPZB, BTAF1, ATAD2, CALCOCO2, APOE, UBA52, IGSF3, PHACTR2, DDR1, RABAC1, PCDH17, ITPRID2, RPS3A, SEC11A, LRP6, ANP32B, TLR4, FLI1, CALR, IL2RA, TRPC4AP, NPTN, FBXO33, PHF6, SH2B3, RPL31, PICALM, VCAN, ANO6, SPRY1, DNAJC8, COL4A2, TTLL12, ANK3, FANCI, GATA3, PTMA, SPPL2A, CTDSPL2, RARRES1, AZIN1, LOXL1, RASSF1, PRDX1, NPL, SASS6, BTF3, BGN, BRD2, FKBP14, RPS6, SNRPN, VAV1, SDC1, ANXA6, ZDHHC20, VKORC1, MIDN, FOXO3, EIF2AK4, MYO1B, KCTD10, YIPF5, PRSS23, KDR, IGFBP7, CAPZA1, LAMB1, TSPAN3, DENR, GAPDH, BUB1B, MEF2A, GJA4, CADM4, BACH1, SERBP1, GRB2, RBM12, IWS1, ARHGAP29, CDC42BPA, ATP5MK, NUCLEOLIN, LCP2, UTRN, ID1, DAZAP2, NDUFB6, LMO4, NFKBIZ, WDR26, NOP56, RAMP2, CCT3, DLC1, MAPK6, PCSK5, POLR1D, NIBAN1, PGK1, HSPA6, PLOD1, INPP5D, CHD6, DDX5, PLCG2, EXT2, MAPK1, ZFP36L2, BRD7, NDUFB11, HSPD1, SLC49A3, LRRC59, MAP3K8, HSP90AA1, CPE, RAB5C, CRISPLD2, PSMB5, LYAR, ZNF536, DYNLT1, MAD2L1, TGFB3, KIF3A, MKNK2, CHMP4B, NUCKS1, KCTD12, ETV3, UHRF1, M6PR, AGPS, GADD45B, NFE2L1, LRCH1, CDK4, MORF4L1, MAFB, CDKN1C, FBN2, HCLS1, SP140, SPARC, OGN, PLK3, BZW1, PSMB1, ETS1, MAOA, JAG1, SMS, SLC25A3, RGL2, APP, CNP, EEF1A1, TPM2, SOX11, OPTN, REV3L, EVI2B, LIMS1, RHOA, TMEM119, PFDN1, CDV3, RGS5, RPL8, SCPEP1, PEBP1, GLT8D2, LRRC17, ARHGEF2, FLNA, RFC1, ELMO1, SLC38A2, PTPRS, HNRNPK, EIF4G2, RPS5, ARRDC2, HMGN1, SEC61B, UACA, NDUFB4, MAZ, PSME2, SLC35F1, USP15, LHFPL2, IER3, DKK2, IFI30, THRAP3, VASP, CAB39, SLC16A7, RPL37A, LMAN1, ST8SIA4, PRDX4, RAF1, DSG3, CDC42EP5, CTNND1, OAZ1, NCAM1, ATP5ME, OVOL1, DENND4A, CYLD, CYTH1, RHOBTB3, PGRMC1, CYTIP, PEG10, PCDH11X, EGR1, CKS2, NCKAP1L, BIRC3, CBX1, CD53, CTNNB1, FKBP10, FMO1, OSTC, NIN, ARRB2, HSPA9, ADD1, BAZ1A, ATP5MC2, SELE, LOXL2, YWHAQ, ITSN1, RPS3, SSB, SLC39A7, PSMB8, CIRBP, CAV1, FABP4, RSRC1, CYCS, HMGN5, MATR3, GLG1, ABCF1, CDK13, EIF3A, RNF13, ATP8B1, KARS1, RGS1, SVIL, LIMS2, COLEC12, FAM107B, GPR183, ZSWIM6, LGALS7, SERPINF1, HMGCS1, GJA1, PSMA4, TNFRSF21, GFPT1, VRK1, ANTXR1, CDC42EP4, NOLC1, SCARB1, AGAP1, PLEKHA2, PTX3, TAGLN, ARFGAP3, ASAH1, NDUFS6, KLF4, KANK2, TAF1D, PTBP1, DST, PRKCH, SKAP2, SAE1, CITED2, ACTA2, MTDH, CLDN4, VAMP8, FNBP1, GOLIM4, CTSD, UBE2Q1, CHAF1A, CD151, MORF4L2, RIF1, VPS13B, ABLIM1, NCAPD2, ARHGDIA, RASA2, OLFML3, GPR34, PDCD4, CCT2, NIPBL, NFIL3, ITFG1, NFKBIA, RAPH1, BCAS2, GNS, GIMAP6, SIRPA, CADPS2, RIN2, ST3GAL1, NDRG2, S100A13, PPP2R5C, RPL28, KIFC1, MRPL55, SF3B1, IRAK2, EIF1B, ILF3, HDGF, TMTC2, RPS9, CD2AP, RBM39, KLHL5, UBB, MCM2, ERH, CAMK2N1, SNRPE, APLP2, STAT1, AEBP2, SMC4, S100A2, TGFB2, PRNP, RPLP0, ECSCR, SQLE, CDC42, RCN3, ARL1, PRDX2, UGCG, PLVAP, UCHL5, ANK2, ALDOA, BRI3, HSPE1, SMARCA5, LAMA4, BTG2, RPL13A, CDKN3, CD52, SNX6, PRDX6, LCP1, ABR, HEXA, COL5A1, COX7C, COPB2, RPS27, ATP5PF, TSPAN9, CRYAB, ZFYVE16, P4HA2, ROCK1, TNS1, SDC2, PIGZ, MATN2, CXCL12, PTP4A1, PTPRM, AMD1, CAPRIN1, LSM6, G3BP2, RPL23A, RPS24, FBLN2, TAF15, HERC1, SPAG9, CCDC88A, SRP72, GGCT, RALY, ATP5PB, COL17A1, LMO2, VAPB, NDE1, SYNM, MARCKS, MECOM, PLP2, RPL17, DSE, ANP32A, IL7R, CDH5, KDM6A, F13A1, CCNL1, FN1, LAMA2, ARRDC3, PAFAH1B1, PSMD1, NID1, SP3, STARD13, FBLN5, RPS21, RASGEF1B, MPZ
